Paper: PMC11930013
Gene lists read by software from the paper's tables and supplementary files (Rummagene). Names were converted to human gene symbols, whatever the organism studied; row order is not kept.

Column: 12964_2025_2159_MOESM1_ESM.docx-4-Gene
Genes (23): IFI44, CDC73, IRF1, MX1, FASLG, CCR5, IFI44L, RSAD2, SERPING1, IFNB1, IFI27, IFIT1, GZMB, RIGI, SIGLEC1, IFNG, TLR4, IFNA1, IFI6, IDO1, CXCL9, IFIH1, ISG15
